Paper: PMC3173580
Gene lists read by software from the paper's tables and supplementary files (Rummagene). Names were converted to human gene symbols, whatever the organism studied; row order is not kept.

Column: v1.xml-Table_1-Unnamed_1
Genes (20): DKC1, NELL2, ATM, LEF1, ZSCAN18, CD27, CCR6, SYPL1, CD248, EEIG1, LTB, ABLIM1, LRRN3, FCMR, PASK, DENND11, BZW2, CDR2, CCR7, GRAP
